Paper: PMC12351910 (part 2 of 5)
Gene lists read by software from the paper's tables and supplementary files (Rummagene). Names were converted to human gene symbols, whatever the organism studied; row order is not kept.

Column: 12864_2025_11944_MOESM10_ESM.xlsx-G2_M-Gene_Name; 12864_2025_11944_MOESM10_ESM.xlsx-G2_M-Symbol
Genes (1401): ZCCHC7, RPF2, WASHC3, TAF2, STRA8, B2M, UCHL5, SAT1, GRB2, NUCLEOLIN, THUMPD3, NEK3, CALM1, CNR1, RAB3GAP2, NCAM1, RPS3, DCP1B, COL26A1, CASP8AP2, DTWD2, TMEM144, ATP8A2, CDH11, CD164, STMP1, U2AF1, ANKIB1, CHCHD3, SLC27A6, TIMCC, PRRC2B, MOV10L1, IMPDH2, PLCL1, RSRP1, ABCC4, DFFB, SF3A2, USP25, IRAG2, DOCK5, KDM3B, TRAPPC9, RPS14, GADD45A, LUC7L2, EBNA1BP2, CTDP1, ARHGEF9, ASTN2, ZC2HC1A, JMJD8, SIKE1, RPS7, RPS28, MLYCD, ZZZ3, YWHAB, MRTO4, QSER1, POC1A, TMEM141, SET, BUD31, LINGO2, NDUFS2, TET1, COP1, SMARCAL1, BAAT, TARBP1, TMEM64, CRCP, FSTL1, GRM8, POLR2E, UBTF, GATAD2A, PCBP4, ARVCF, KMT2C, MADD, EXT1, SLC7A6, CUL2, FTO, PBX1, HPF1, STOML2, PLEKHA5, MAPK8IP3, KIAA1549, SMNDC1, NCK1, PITPNM3, CCDC91, GPALPP1, SIDT1, PRICKLE1, CREB3L2, FUBP1, KMT2E, WDR43, MEIKIN, PAG1, GFOD1, IPO7, SEH1L, CSNK2A1, TRA2A, HDGFL2, HNRNPM, AUH, RPL3, PRP4K, ACTG1, SNX30, SEPTIN6, HHAT, SCD5, PPIH, NUP85, BNIP3L, GYG2, IARS1, ATF1, FAM120A, GCSH, NDUFAF1, MRPS21, UCHL3, RPL27A, ADNP2, TMEM245, PSMD7, SLC30A4, MINDY4, M1AP, RAD17, LRP8, CCT7, EDIL3, ZNF704, DENR, SPIRE1, CSNK1D, ZNHIT3, SPOCK3, TDRD15, TSPAN7, GTF3C6, UBE2J2, TRPM8, DPF2, PHF20, ZNF280D, PGLS, CCDC43, NRIP1, GALNT1, CEP170B, TGFBR1, EIF4E3, RPL5, RPS10, MND1, CLASP2, NUP133, CCDC59, RPS11, CNTN4, GGACT, CLOCK, USP45, GRK4, ERP29, RFTN1, SREK1, SAMD11, HAGH, RPL17, HNRNPD, AGPS, SH3BGRL, WDR41, TXNDC12, STAG1, LAMTOR2, FARS2, ABRACL, RBM10, PRKAR1B, TCF24, HBS1L, TTC39A, RPL22, TRPS1, TP63, EXOC2, ACSL1, ASZ1, PPP2R5C, TRNAU1AP, SDHB, DAPK1, IGFBP2, UBE3D, BLVRA, PRKCD, TMEM255B, RAB3B, RPF1, STARD13, MIPEP, SLC9A8, CST3, MAGT1, DEPDC5, SH3YL1, RPLP0, CTNNA1, NASP, RPL6, NARS1, FILIP1L, C1R, GPM6B, AMMECR1, HYOU1, H3-3B, SCUBE1, MAPKAPK3, DHX37, SOD2, SOS1, RIF1, MRPL9, PATZ1, GREM2, MACO1, CHST11, PSAP, CDC14B, DYNC1I1, RARS1, PRXL2A, TRPT1, RBM19, KDM4C, METTL9, SMARCA1, DARS1, ENAH, GNAI1, HNRNPA2B1, CORO1C, RAPGEF5, PLA2G15, TXN, LY6E, PRDM2, FOXP2, FKBP6, XRN2, MDFIC, TIMP3, ARRDC3, GABRB2, PPDPF, DYNLRB1, EEF2, GNL3, GRAMD4, PSMD3, EML5, KCNH5, UBP1, RBPMS, PRDX1, TIA1, CCAR1, COMMD4, BTF3L4, MGAT4A, FGD3, CCND2, TBXAS1, FOXJ3, MAPRE1, HS1BP3, VPS13C, PIP4K2A, EPB41, CHCHD10, TRMT1L, SPPL2A, ARHGEF28, HS6ST2, HP1BP3, PSMB7, LPAR1, WASF3, NDUFB9, MAP3K4, SCAMP5, RWDD3, TMEM237, ANKRD39, ZMYM2, MCC, FBXW8, LSM14A, IGF1R, BAZ1B, MDN1, GALNT7, CASTOR2, HMGCLL1, DENND5A, EIF3K, CCDC88C, SPON1, DMTF1, MTDH, PDIA5, ARHGAP6, EPDR1, GSTM3, DICER1, ST3GAL3, SPECC1L, SCOC, RBM23, RPLP1, FAM177A1, NUDCD1, APELA, MBNL2, HNRNPH3, AUTS2, RAB4A, PRKRIP1, EVC2, RPAP2, SYF2, FBXW11, RPL23, PRR16, PITPNB, MTAP, GPN3, RNASEK, POGZ, DCLK3, CYTH3, PEX13, EFEMP1, TMED5, LSM6, PTMA, NAP1L1, ZDHHC20, KDM4B, STARD3NL, TAF1B, CCNL1, MRPL13, YWHAE, ASNS, P4HB, L3HYPDH, SF3B3, CYB5R2, LDAH, FBXL7, NIBAN1, CRYL1, PGK2, LNX2, GPATCH11, CMSS1, ZDHHC17, TCF12, RPL8, SLC25A13, ZNF462, DKC1, MYCN, RNF11, NNT, STAU2, TFCP2L1, ATP2B4, RPS6KA6, NAF1, JARID2, VPS13D, EEFSEC, TMEM263, RBM17, PHACTR2, ST3GAL1, WDR70, FBXO11, LMF1, SPIN1, ST6GALNAC5, NAE1, ESRRG, IDH2, COX20, ARHGAP39, ANO5, TRAPPC2L, PA2G4, SULT4A1, RASA3, CCNY, RAD50, TPD52, RPL26L1, SNX9, RPL36AL, MICAL2, CHD9, ECI2, ZC3H13, VSNL1, TSNARE1, GZF1, ATP6AP1, CHST8, DLAT, HS6ST1, CCDC134, SF3B1, EPB41L4A, PCCB, DGUOK, UBR5, EIF3J, INPP5A, MCTP2, RPL12, EIF3H, RAB39B, MKS1, TRNT1, CSDE1, AFG2A, CD63, TUBGCP4, PCLO, SP3, ARF6, GNAO1, SERBP1, PHKG1, HSP90AB1, ARPC3, RBFA, MSMO1, APBB2, UBR4, RANBP17, POLE4, RGN, ACTR6, AATF, TK2, SYNCRIP, BOLA3, KCNIP1, RTN4, EFNA5, SLMAP, HDGF, NUDT16L1, KPNB1, DNAJC12, MCFD2, IKZF1, WDR91, MRPS34, SYN3, UBL3, PARP1, CDK8, PSMC3, DHX29, C8orf48, RPS6, AP3B1, PIP5K1B, OTUD4, SLC24A3, EMP2, ARID2, CEBPZ, RPS3A, PABIR3, FAM168B, ELMOD2, CHAC2, FRMPD4, B3GNT2, GMDS, BTG1, ESD, BMI1, CHST15, MYO9A, URB1, RPL29, DDX4, NCKAP1, RPL23A, RBM3, EXOG, SHB, ARPP19, NUDT12, MTCH2, FAM171A1, DCTN3, RBM45, RAB11FIP5, KCNN2, TMED2, ARPP21, FOXK2, KHDRBS1, AKT1, MRPL33, MSI2, TLE4, PANK3, MOCS2, TLK2, ELAVL2, RALGPS2, SMAD3, RAB6A, SHLD2, DNPEP, PCGF3, TMEM266, TLNRD1, DTNA, LAMP2, COX5B, URI1, RPS27, NKTR, ZNF236, RIDA, ATP6V0C, HRAS, PPP2R2A, ACOT13, CUX1, NEK1, LRRC3B, RDX, TFG, CCNDBP1, IGFBP7, ELP1, DND1, FDFT1, PCP4, CYB561D2, KLHL29, TOPAZ1, BICRAL, ATXN7L1, NFATC1, FOCAD, PDZRN4, RIOX2, GTF2E1, ANXA11, PEPD, CRAMP1, ARHGAP42, PAXBP1, DCAF13, SSBP3, TMEM231, TPRKB, CCDC171, RALGAPA2, RNPC3, SCAF11, MRPL1, COMMD5, SLC25A32, MRPS10, TMEFF2, GAB3, RFXAP, SFPQ, GNB1, JAZF1, PAK3, STMN2, CAPZA1, PHKA2, DIP2A, NCAM2, HMGB3, HERC1, NONO, SLC39A10, PCCA, LGMN, DOCK3, CEP85L, GTSF1, CBLN1, HNRNPLL, GARS1, PPAT, VPS41, SYT9, ST7, MRPS31, SYBU, FAM3C, FAF1, CDK2AP1, SF3A3, UQCC5, TENT4A, RSL1D1, FCHSD2, CHTOP, COPE, PDE1C, EBF2, CBX3, ZDHHC21, IBTK, LRP5, UGGT2, RPL39L, NOP16, IMMP2L, FARP1, CDC40, SMYD2, MCM9, PSMC6, TPH2, CCND1, SNRPE, TNRC6C, TBL1X, ARMC1, MAN2B2, CRTAP, HSDL2, DACH1, AMBRA1, ARPC4, RPL31, NPM1, RPS4Y1, AMY1A, ANXA10, LUC7L, CLPTM1L, DDIT4, MOB3A, MRPL48, HNRNPH1, SSR3, SLC35B3, MAMLD1, LIPT2, HCCS, ITSN2, MSH6, GAS7, RAP2A, RPRD1A, SCN5A, SETD5, OSBPL9, SOX5, RPS6KC1, FOXP1, PIN4, INO80C, PPID, EIF4A2, TDRP, HTT, PSMA7, OTUD6A, GAB1, CLASP1, EXOC4, FAHD2A, ZC3H11A, C1orf52, STK31, PUM3, IKZF2, CABP5, OXR1, TMEM14C, ARHGEF12, ERI3, ZHX2, RPL24, RHOA, UBE2K, ILF2, SEMA4D, DNAJC5, GID8, ACSS3, TSNAX, GAR1, RPL7A, CMTM4, QTMAN, CYB5B, RUFY3, ITGB1, RNGTT, SLC38A9, MRPS12, VIRMA, GNG5, TDRD1, NAA50, LRRC1, MFSD11, SARNP, GRIN2A, RPS29, PGBD5, TEAD1, DYNC1LI2, MID1IP1, ADCYAP1R1, TBC1D9, RPL37, ACADL, KLHL7, PPIC, AAGAB, VIPR2, TAMM41, RPS17, KLHDC7A, RPS13, SLC35F4, NR1H3, PSMB1, ATF4, NEDD4, JAKMIP2, DOCK7, PSMB3, ZNF593, RABGAP1L, PBX3, NCOA6, SETD2, TMTC2, POLR2B, BMAL1, RPL36, PLXNA2, VPS39, FAM219A, LBH, MLXIP, RPL10A, WWC3, ATP10D, PPIA, AAK1, SSBP1, NRF1, RIMS2, DMRT1, AP3S2, TMEM65, C2CD2L, CXXC5, NOL8, AQR, RPSA2, TAPT1, RUNX1, MAPK1IP1L, TTC33, DAP, API5, DGCR6, FUBP3, PPIB, RREB1, INTS10, RFC5, TNS3, PARG, GRIA2, RPIA, DMD, ACTR3, MAEL, ADARB1, COL1A2, SERF2, SAXO6, IMMT, LSM7, YWHAQ, RPL38, CAMTA1, MIF, CALR, BCAS3, RPL11, C5orf24, SLC45A1, DIRAS2, UBE2G2, PPFIA2, PTPRM, TGS1, NCOA7, TFDP1, COBL, TOB1, THOC7, ASIC2, RPN1, FAM110B, DPP6, ARID1B, ATAD2B, SFSWAP, SLC44A1, PHACTR1, PFN2, SQSTM1, TCP11L1, SRSF11, EIF2AK4, NEDD8, PTPRS, NPTN, SPTBN1, SRFBP1, DOCK8, NOP58, SYTL5, COPA, RPL21, PEX2, TARDBP, C8orf76, EMG1, APBA1, APP, SMYD3, EIF3A, PRDX4, RAPGEF2, RET, SLC7A6OS, STX8, DACH2, FKBP4, CHMP6, AGAP1, NTAQ1, DOT1L, KLHL1, ARFIP1, DDX10, TRIQK, MAN2A1, SLC22A23, YAF2, ZNF518B, GMNN, EXOSC1, DDTL, ABTB3, DPY19L1, RPL7, LRRC38, SPAST, RAB8A, EEF1E1, CPPED1, PAM, LEMD2, MICU2, SUPT4H1, NEK6, POLR1D, FBRSL1, CDH2, WBP11, TPK1, TCF20, TMEM131L, MAN1A2, BLOC1S2, EGLN1, DYNLL2, NSF, BZW1, MARK3, THAP12, RBM12, ANP32B, RBFOX2, EHMT1, RBFOX1, VPS4A, HIPK3, RHOT1, TTC7A, ADAM17, DDX3X, UNC13B, AKAP9, PARP8, FAABTP, SRSF3, EIF4E2, SESN3, MAP1LC3B, VPS35L, HID1, SPRTN, B3GALT1, PRR5, MRPS14, MRPS9, TARS1, HMGB2, NFS1, SERPINE2, BMS1, PTDSS1, TBC1D4, MTMR8, SAFB, LRRC28, SLC66A2, ACO2, HSPA9, RPS2, LIMS1, GNAQ, NOL10, DDX6, SEC61G, HHLA2, MT4, POP1, PDE7A, SOD1, PSMA2, ATP2C1, MAP4K3, RPL18A, MALT1, IMMP1L, THNSL1, ATP5MC1, PARVA, TYMS, USP10, RABGGTB, PUM1, RPS15A, SH3RF3, DGKQ, TAF1, SRP72, NECAB1, ARB2A, CPSF6, BCOR, NOL9, C12orf75, UBR1, LRPAP1, TULP4, MYRIP, HAX1, NFYA, CCDC167, DNAJC21, DNAJC1, EEF1G, PCDH7, YWHAG, PHAX, COX7C, THRAP3, MAP4K4, NBR1, GPX4, ZCCHC8, MT-ND6, MRPL2, SSR1, GLOD4, XPNPEP1, GAPVD1, ISCU, CSRP2, NUP43, RBM12B, HMGCR, DGKH, HIVEP1, GPC1, RPS23, AEBP2, CD99, IGFBP5, RASSF3, ANKRD11, PHF20L1, PBRM1, DUSP3, NACA, TTF1, PTAR1, CELF4, STK24, SLC30A5, MTSS1, RAD18, RFT1, MTRES1, PUM2, HNRNPDL, AHRR, AMH, PGM5, TMEM132B, RDH14, BID, USPL1, KIAA1217, LYRM2, TMEM38B, DNAH9, PTCH1, MSL1, CDKAL1, ASAP2, PTPRF, PCDH15, NF1, DSTN, COPB2, MRPL42, ZFAT, NPY, RSU1, SCAI, PNLDC1, PPA2, IQGAP3, CNOT6, SMPD3, ATXN1, MRPL24, RCAN3, GNAL, NISCH, SRGAP1, CDKN1B, GJA1, PFKFB4, ABCB10, NPL, RERE, GREB1L, PLEKHA1, NHP2, PNISR, HNRNPA3, ELOB, TEX10, ARPC5, BECN1, NKD1, DDB2, BRD2, VPS33B, ZCRB1, SMAD5, NBAS, DDX42, SNRNP25, MGMT, ZNF536, LPGAT1, ITM2B, KANK1, ABCE1, DCPS, GEMIN8, FRMD3, EGFL6, ZNHIT6, MAPDA, LEMD3, TSN, ANGPTL2, INVS, ESF1, GSDME, CFL2, ATP8B1, HCN1, GABPA, VWA8, SRSF6, HMGN4, ELAPOR2, DDC, NSMAF, HNRNPA1, GPBP1L1, PPFIBP1, CCDC126, PDE4D, SRSF1, CYSTM1, LMNB2, CCDC12, MID1, FANCD2, HNRNPR, SNX24, RPL13, CWC27, SART3, C4orf46, VWC2, NOP56, EXOSC7, FBXL2, ILKAP, ZNF608, SHISA9, HSPD1, CPQ, CELSR1, BICD1, BTF3, UBL5, NUCKS1, TP53BP1, CADM1, RACK1, MDGA2, AKAP7, ATP5F1B, CSTF1, RIMKLB, TBL1XR1, LUC7L3, RALB, SHISA6, ASRGL1, PTPRT, INTS6, RALGPS1, MAP2K5, METAP2, POLA1, FAT3, AKR1B1, WDR77, TENM1, ELAVL4, FMNL2, TSHZ3, SMC1B, FER, DPYSL3, EEF1A1, PHF3, TMOD3, BABAM1, TMEM50A, SLC39A13, FASN, SMU1, CUL1, TMEM255A, MMP24, RNPS1, FRY, RARB, POLR1B, HMCN1, NSD3, NIPSNAP2, RTKN2, AZIN1, ARSJ, RPP25L, NIP7, NCOR2, MTIF2, MAPKAP1, RPL9, PAPPA, DAZL, RPS16, PRKCI, PDCL3, LGR4, ZNF821, PDXDC1, RPS15, ADGRA3, TTC39B, MYH10, GLI2, NOAZFP, MAGI3, GTPBP4, ARFGEF1, ZFHX3, COMMD1, ACTR2, R3HCC1, RAB5A, PINX1, G3BP1, POP5, SLC35B1, RAD1, BRF1, AARSD1, PCDH9, RPS20, PARK7, TMEM70, PLPPR1, VAPA, ACO1, SELENOW, ATG10, TCERG1, SNX4, NME2, SECISBP2, RPL35, RCN2, IFI35, RPLP2, EIF3F, RPL14, FKBP1A, MT3, ELAVL1, RPS8, PIP4P2, MEF2A, USP22, HABP4, RPL32, AFF2, S1PR1, VCP, C1QBP, TSC22D1, RAB11B, NTM, APMAP, HDAC4, SLC25A20, SS18, NDFIP1, SNX32, ADAT1, EMB, SRA1, CNTN6, LSM3, PIGG, ZSWIM6, OGT, LRP12, COMMD3, TRMT11, HPCAL1, KMT5B, TTC3, ALDH1A2, RHBDD1, SCFD2, EXD3, ANO3, ETV6, CDC23, FNBP4, GRB10, MED23, FBXW2, LETM1, CKAP4, ACAA2, RAB3C, LMAN1L, REV3L, JAGN1, ACTB, PNN, POLR2D, TDRD9, TOMM70, MAP2K4, ZNF618, PHLPP1, RNF17, XPO1, TNRC6A, THYN1, ISCA1, CHMP4B, IST1, NHSL1, DMXL1, PLXNA4, MLLT10, SDC2, GART, NUS1, OBI1, GPX1, SLC36A4, GRIN2B, EIF4A3, MBTPS1, IER3IP1, VEZF1, CIAO2B, RBM22, KARS1, RPL4, NSA2, GALNT17, GPR85, RBMXL3, UBE2V1, ALYREF, VPS13B, USP28, MEA1, KLF5, HTD2, DDHD1, NRK, AP1G1, LRRTM4, METTL25, SNRNP40, ADAD1, HPS3, RAB5C, TERT, ATP2A2, NUP62, NUP153, TMEM175, ARGLU1, ZDHHC14, CCDC125, LMNB1, GTF2H5, XKR6, SLAIN1, MED9, SPEN, SPAG9, CNTN5, SNRPC, LAMTOR5

Column: 12864_2025_11944_MOESM10_ESM.xlsx-Pre-meiotic-Gene_Name; 12864_2025_11944_MOESM10_ESM.xlsx-Pre-meiotic-Symbol
Genes (1538): ARPP21, CIAPIN1, CACNB2, B4GALT4, HMBOX1, RFK, HACL1, FARP1, CELSR1, TDRD15, TTC7A, GNB1, PLEKHA1, LARP1, ZNF608, HDAC1, SF3B3, SCAMP5, TMEM65, BRD2, HDGFL2, ANKRD46, ATF6, NSG1, XPO1, NUDT12, BICD1, EGLN1, TAMM41, NCOA5, CMSS1, SLC35F1, MLXIP, SNX4, TMEM266, DYNC1I1, LSM6, CRAMP1, KCNQ3, LANCL1, HNRNPA2B1, PRKCD, RRM2, MADD, NPEPL1, ANKH, GMNN, ELAVL1, FER, CHTOP, CYSTM1, OBI1, ZHX1, ZBTB44, ANO5, PPP6R2, LRP6, VPS53, TET2, NCBP2, TCF3, MYO9A, ARHGEF28, SLC7A13, SLC35B1, UQCC1, EML5, UTP25, NUP93, MSH2, SUGP2, AGK, GAB1, AP1M1, APMAP, RIPOR3, MYT1L, ALDH1L2, SNAPC5, ARHGEF12, CNIH1, GPD1L, GUF1, DKC1, FGF14, DDX10, TMEM175, STRA8, OSTF1, SPAST, TRAPPC9, DDB1, STOML2, GREB1L, FAM20C, SOD2, THOC7, PID1, ILDR2, NDUFAF1, LNX2, SMARCD2, SIDT1, FARS2, HES6, UGGT2, CHST11, QTMAN, CDC42BPA, BID, AGO2, PIK3IP1, MRI1, TANC2, DNAH5, ELAVL2, PCDH7, ADCY6, SH3BGRL, ARPC1A, KLHL15, FAM222B, MAP3K4, GDPD5, IARS2, IKBKB, KCTD20, HDX, TMEM132B, VPS13B, DECR1, CCNG1, PTPRF, KANK1, ACLY, CARMIL1, CD164, HPF1, RFT1, CSMD1, SNRPE, JCAD, ZC2HC1A, NT5C3A, GIN1, IFI35, TBL1XR1, KCNH5, CCAR1, ATP2C1, SPIRE1, GAREM1, SDK1, SLC27A6, SAXO6, EIF4E3, ARID1A, GUCD1, EIF4ENIF1, PGLS, VIPR2, ADAM17, MAPDA, KIAA1217, STK31, DPYSL3, RALGAPB, RIMS2, HIC2, IPO7, NOL8, KCNIP1, TDRP, BRINP3, SLC39A13, RPF2, VPS35L, SPON1, CCND1, ABTB3, THUMPD1, FOXM1, SOX5, STAU1, PIP4P2, CPQ, KPNB1, DOCK7, RIMKLB, SCRIB, GALNT13, PCLO, DPY19L1, MCM4, KCND2, NUCKS1, QSER1, ANAPC11, PDCD11, SLITRK4, EMP2, XKR6, COMMD3, VPS37D, IVNS1ABP, NCAM2, CYB561D2, TOM1L1, PUM2, LRP12, RNF145, ATXN1, SLCO3A1, DCLK3, ZFPM2, DENND5A, MAK16, SLC26A7, PATZ1, PCGF3, MBD3, PLXNB2, SLC39A10, NRF1, PARVA, OPCML, SNX30, TRABD2A, ALKAL2, NRG2, NMD3, GFOD1, NEFL, TTC33, BMS1, MFN2, TRNAU1AP, FAM8A1, GALNT16, SYNCRIP, EP300, STARD3NL, ANOS1, PIP4K2A, EGFL6, ACVR2A, HP1BP3, ACSL1, CPPED1, PARG, FMN1, DDTL, EFEMP1, NTAQ1, TENM3, ITSN2, GAB3, ATP6AP1, SEH1L, FUBP3, ECI2, PTDSS1, HDAC4, PPP2R5E, HDGF, EPB41L4A, EPM2A, KIZ, RNGTT, PM20D2, CWC27, CARS2, RET, TPRKB, GALNT2, IGDCC3, SYNPO2, EPDR1, KCTD15, KMT2C, TPK1, CHUK, GABPB2, TP53BP1, DND1, NUCLEOLIN, ATP2B1, NIPSNAP2, SEMA4D, HCN1, ARHGAP42, EBF2, ABCB7, ABCC4, PUM1, SERINC1, URB1, ATP2A2, MDGA2, IGFBP5, MCFD2, PTPRS, LEPROT, ARMH4, FAT4, NAV3, DHCR7, WDR44, CBLN1, GZF1, RBM45, CD247, WDR77, ANKRD6, STARD13, GRIN2A, MRPS22, SCAPER, HSDL1, SS18, ELAVL4, MBTPS1, ZNHIT6, KDM4B, PGM5, ALG12, NCK1, TNIK, PIP5K1B, CSRP2, GTF3C6, TATDN1, GCLC, AFF2, PRR16, RHBDD1, TRIQK, RIMS4, ADD3, CSNK2A1, PUS10, PPP4R3A, TCF12, DTYMK, FRMD3, RAB4A, APP, SLC24A3, PDIA5, NEK1, RGS7, NUP205, HNRNPDL, RAB27A, SCAF8, LSG1, CBLB, PNPT1, DHX35, NSDHL, STX11, DDB2, TNS3, GRIA3, MIF4GD, NCOR2, DMD, PTBP2, QDPR, MAP2K4, TMEM41B, NTRK3, CDK6, RND3, TIMCC, MCM2, MRTFA, SYN3, MCM5, MOV10L1, PRP4K, IRF6, RNPS1, GPALPP1, CYTH3, TEX9, DAPK1, GCN1, PTS, RPA1, MTRR, HRAS, TFCP2L1, KLHL7, SYK, MTCH2, BCL9, INPP4A, DCAF13, TBL1X, VPS37B, ATP2B4, ORC2, GRK4, WARS2, WBP11, SLC6A2, ANXA11, ICE2, TIMM8A, POLR2E, RNPC3, PRXL2A, USP28, SCUBE1, POU2F1, SREK1, DSCAM, APPL2, NDRG3, EEIG1, DPY19L4, PTK2, TMED5, MID1, IGFBP3, EXT1, FRMD1, LETM1, SYBU, SIKE1, CPT2, CCBE1, MBTPS2, INVS, KDM3B, PACSIN3, DDC, NACA, CALD1, C22orf39, PDE1C, DMXL1, NTM, MRPS35, MDFIC, PKIA, KLHL29, FLNB, SESN3, WASF3, ZNF326, FUBP1, GRIA2, MLYCD, TDRD9, SPRED2, WDR11, FAM177A1, ENPP2, HMGB3, COL26A1, GRIN2B, RSU1, RIDA, NOL10, TTBK1, EXD3, PLA2G4A, UNG, RFC5, BMPER, DUSP16, NFIB, ADAD1, CYB5R2, PBX3, TMTC2, TERF2, METAP2, RABGGTB, RNPEPL1, SMAD3, AMY1A, HIVEP1, DHX37, NARS2, MICAL3, AP1G1, LRRC47, BAALC, ATXN10, PLPP1, OTUD6A, TMEM38B, NF1, CACNA2D1, NASP, ADGRL2, PEPD, SLC8A3, DACH1, FAM171A1, HUNK, B3GALT1, ITM2B, TMEM242, CRLS1, OTULIN, MSL1, ARFGEF1, UBP1, PRORP, MSI2, IGFBP7, LAMA4, SH3BGRL3, ARVCF, EPHA1, DKK3, GABRB2, TTC17, LEMD2, INTS6L, FAM3C, TRIM24, HS6ST3, BTF3L4, PAX5, DOCK5, OTULINL, TXNRD2, USP49, MAML3, EIF4A2, KIAA1549L, CALR, TCERG1, BCCIP, TENM4, NKTR, ROCK2, SORCS1, ERP29, DIP2A, FBXL2, LSM3, FOXG1, MDGA1, PSMC3IP, CRCP, VPS33B, RACK1, BRWD3, EDIL3, TIAM1, KMT2A, RABGAP1L, CALM1, MAGI3, KDM4C, RWDD3, ELP1, NSD1, ENOX1, HERC1, RAB5A, OSBPL6, TBC1D9, SLC25A32, ARHGAP6, TRPS1, LAMP2, RUFY3, PAXBP1, SAMM50, GALNT17, PBX1, TGS1, CDKAL1, PPWD1, CABP5, CDK2, AQR, HMGCLL1, LGR4, TEN1, KLHL36, LPAR1, BTBD8, PIGG, SYNDIG1, USP10, ZNF516, DAP, CREBZF, SLC1A2, ATP23, LSM14A, MGMT, ATF4, NHS, IQSEC1, KLHDC7A, CNTN5, RNF14, ACTR3, DMRTB1, GPC1, BTF3, SQSTM1, BASP1, PIK3R1, KIF26A, ASIC2, MAP4K4, TSNARE1, PRKACB, TRPM8, CDT1, RAD17, SNRNP40, JMY, CCDC171, XK, GNAQ, HNRNPM, GRB10, LRRTM4, SPATA13, TMEM144, SFRP2, NUP37, PRKAR1B, CTNNA1, DDX6, C1R, CREBRF, DHCR24, NBAS, CDCA7, CNTNAP5, SNAPC4, CTNNB1, MPRIP, RALGPS1, FOCAD, MEA1, HELB, CBX3, ABL1, LONP1, SHISA6, CIAO2B, SAFB, PHLDB2, ARPC3, ARPC5, TSSC4, NHSL1, RBFOX2, NHLRC2, RTKN2, KCNN2, CLASP2, NUP160, NEO1, PPFIBP1, B3GALNT2, KLHL1, RPL35, ST3GAL1, SH3BP5, TPM3, GPX4, SLC30A5, ABHD14A, MCTP2, USO1, WASHC5, NUDT1, SSBP3, TBC1D2, CCDC91, PBRM1, HDHD2, RRBP1, PARK7, ATMIN, NRXN1, REEP3, SLC7A6, MPPED1, AP3D1, PLCL1, GPATCH11, FAM168B, PDZRN4, LRRC1, LUC7L, NNT, LRP5, BLMH, IGFBP2, GNS, FAM110B, RPS17, HPS3, MYCN, ETV1, EFNA5, C5orf24, TXNRD1, MAL2, NFATC3, PAK3, USP40, HERC3, BRINP1, IDH2, HID1, KCNQ2, C1QBP, KDM7A, ST3GAL3, GREM2, ZBTB38, KCNG2, IER3IP1, NOM1, CNTFR, SHLD2, MCC, MEF2A, MBNL2, PITPNM3, SLC35B3, ENTREP1, PHF14, TMPO, AVL9, TBC1D9B, TSHZ3, ZDHHC20, TIA1, PAM, NUDT3, CTPS1, TFG, SRP72, CSNK1D, VLDLR, PHF21B, RPAP2, PTPN3, GTF2I, PPM1A, MAMLD1, HPCAL1, TULP4, AP3S2, TLNRD1, ATP8B1, APBA1, TMOD3, SH3PXD2A, NCAPD3, MLEC, MRPS10, ZNF618, GLI2, IDH1, IGF1R, ZNF704, EPHA5, LDAH, ARB2A, PPIC, PRRC2B, MT4, MCUB, THAP12, PCP4, RPS3, RDX, NAP1L1, SLAIN1, METTL24, EMB, ANKIB1, GNL3, TMEM215, TMEM62, DGCR6, NFATC1, FREM1, NIBAN1, NRIP1, S100A11, NOP56, SMYD3, CADM1, TARS1, AP2B1, ILF2, CSGALNACT1, PAG1, GGACT, SPTBN1, IL1RAPL2, ZSWIM6, CCDC125, SNAP25, FRMPD4, TRA2A, KIAA1549, VPS13C, MSH6, ERO1A, MYH10, PTMA, MEGF10, KMT2E, ZDHHC14, PFKFB4, RHOT1, GPR85, STAU2, SYTL5, EFCAB12, CSTF2, BCKDHB, CRTAP, AHCY, SSR3, SYN2, DPF2, RCAN2, KIAA0319, PHAX, MYO16, SCAF4, FKBP4, RASAL3, PHLPP1, SERAC1, SLC22A23, CRK, TMEM117, IARS1, PTPRM, ABCB10, CACNA1C, SMOC2, PARD3, LIPT2, PABIR3, DIP2C, JAK1, EHMT1, CLPTM1L, PHACTR2, INTS10, SCAF11, ZMYND11, TTC3, MDN1, GLG1, CRYL1, AVPI1, MYLK4, EEF1G, NUDCD1, RBL1, GRM8, MFAP3, PI4KA, SNAP23, RPL22, TAFA5, RBPMS, PHF20, ASNS, DGKH, NPM1, DCLK2, POLA1, FAM234A, FCHSD2, PPFIA2, DVL1, ERI3, SFSWAP, SPOCK3, DGUOK, TMEM200B, SET, CTNNA2, AGAP1, STK4, SLC25A13, TMEM263, RTN1, POLR1B, ITGB1, YWHAB, DEPDC5, KCTD1, SRP68, TMEM243, LSM4, UTP20, NCOA7, SETD3, BCOR, GJC3, HS6ST1, COG4, SNRNP25, ADNP2, SECISBP2, GJA3, LINGO2, GPHRA, PCNA, NKD1, TNRC6A, IQGAP3, KCNH7, DSTN, GALNT7, CHGB, PARN, RAB39B, VPS26B, TMEM141, DDX11, JARID2, ZNF462, FBXW8, TAF1B, EBF1, TMEM131L, PPIH, LRRC71, ZYX, ZFP64, IMMP1L, SHQ1, ADAT1, NBEA, RAB11FIP2, LRRN1, SELENOW, WASHC4, ACTR6, EML6, ATRNL1, HNRNPA1, MGAT4A, CUX1, SH3YL1, PPP2R5D, PEAK1, ADSL, NSMAF, ALG10, CACNA1B, UBR1, UBR5, GPM6B, DPP6, YTHDF3, PANK3, USB1, YWHAE, TRMT1L, TEAD1, AEBP2, VWC2, TRMT6, NDUFAF6, POLE4, POF1B, RARB, YWHAG, PPP1R12B, GPR158, TIMP3, MVB12B, CCDC12, CNTN4, CNTNAP2, RAPGEF2, FAM107B, P4HB, NCOA6, CCNY, CST3, AKAP7, SEPTIN6, FILIP1L, RUSC2, PTPRE, URI1, ELAPOR2, SLC45A1, GINS1, TMEM97, GARS1, HNRNPR, CMTM4, ENAH, NAF1, PRKDC, TXN, LRPAP1, LCMT2, RDH14, UBTF, PDE7A, SSBP1, TMED2, ESRRG, FKBP1B, NKAIN3, VEZF1, PA2G4, IGF2BP3, C2CD2L, PHKG1, OGA, CCND2, ZBTB1, GINS3, CADPS2, MAPK11, PISD, TMSB15B, POLR2D, GSTM3, RIOX2, RTN4, SRFBP1, RABIF, HIPK3, RRAS, TMEM258, PDE4B, SERPINE2, TAPT1, ASPG, TCF7, TASOR2, SLC8A1, PPIA, TSN, OTUD4, DNAH9, ELK3, ZC3H13, TDRD5, FTO, ZFHX3, XPNPEP1, NADK2, SHB, TUBGCP4, RAD50, PRRC2C, WDR43, CHCHD3, RAI2, ZHX2, WBP1L, PPIL3, STRBP, PRICKLE1, INPP5A, GRAMD4, EPB41, SPAG9, CCDC85A, NT5DC2, ZNHIT3, GABPA, CEP170B, TMEM68, RALGAPA2, SFXN5, PKHD1, CAB39L, PLEKHA5, SULT4A1, RPRD1A, USPL1, VCP, CXXC5, RFTN1, COX20, CTSC, DARS1, FMNL2, GNPTAB, SMPD3, SMC1B, CDH2, FARSA, PTPRT, NHP2, NEDD8, FAABTP, MT3, MYO1D, MBLAC2, HNRNPLL, ARNT2, TLE4, ADCYAP1R1, MEIS2, ACTB, NBR1, TP63, MAN2B2, MMS22L, DPYSL2, USP22, DIRAS2, PTPRG, IPO9, DSEL, LDLRAP1, ADCK1, CD99, CCDC134, C4A, TNRC6C, RBM3, MFSD11, TSLIG2, MTDH, CHST8, CMTR1, PHACTR1, DENND2A, MDK, LDB2, B2M, NME2, PRKCI, CTDSPL, SCFD2, SF3A3, TRMT11, MICAL2, LY6E, RPS6KA6, METTL25, FAT3, DLG2, M1AP, ESF1, FBXL7, NLGN4Y, TMEM14C, ATAD2B, C12orf75, MTMR8, MED18, WDSUB1, DCPS, RPAP1, SACK1F, AATF, ANKRD11, AKT3, RBFOX1, C8orf48, SRSF6, AMBRA1, MTHFD1, DTNA, TERF2IP, GPATCH8, SLC30A4, CDK2AP1, SPEN, APBB2, RHPN1, ATP8A2, ITFG2, PCSK5, FASN, IKZF1, SLMAP, RELL1, CSTF1, MRPS9, RPS6KB1, TXNDC12, LTBP1, BNIP3L, RERE, RNF17, C3orf70, RABL6, MT-ND6, ANKRD39, JAM3, BSG, DNAJC12, TMEM94, PXK, ARHGEF9, EPB41L1, NEDD4L, TERT, NMI, OXR1, MAPKAP1, DMTF1, BAZ1B, HECA, TSNAX, TENT4A, TOX, PCDH9, SHISA9, SART3, CD63, KAZN, RUNX1, E4F1, HMCN1, EIF4B, CHAC2, RREB1, WWC3, CMIP, C1orf52, MCMBP, HMGXB3, LRRC8D, WWP1, SLC6A6, PELO, TMEM245, NDFIP1, TMEM50A, ELOVL6, R3HCC1, SOCS6, PDE4D, RPA2, EYA3, IKZF2, INTS6, PGBD5, NUDT15, TRIP13, PPP2R2A, LIMS1, AAK1, ABHD18, CDH11, ANKRD10, HNRNPA3, TMEM70, SPIN1, TENM1, HOMER1, PPP2R5C, SP3, GEMIN5, UNC13B, PTP4A3, ABL2, STMN2, HMGCR, RAD51B, UQCC5, SLC5A3, COBL, LATS1, HSPD1, KYNU, AHRR, TBXAS1, SMG1, NFIA, STXBP5L, CHD2, APELA, PLA2G15, SLC9A8, PCCA, RBM10, ACSS3, HYOU1, AKR1A1, SLC12A1, ALDH1A2, MRPL24, LRRC38, MIF, SRPX, SYT9, MTAP, STS, ASAP2, TCF20, RAB11FIP5, NSF, DDI2, GJA1, NRBF2, RAB6A, HERPUD2, AP4E1, RBMS3, DGKI, VPS39, CNOT6, IDUA, LMAN2, CLUH, GAB2, MTRES1, SRGAP1, WDFY2, CDK13, GNAO1, SLC38A9, BICRAL, MAN1C1, GAN, MAPK8IP3, ZNF277, HS6ST2, EPB41L4B, COMMD9, FBXO38, MTSS1, LYN, GNAI1, PRKCH, FBRSL1, PHKA2, ELP3, EMC1, EXOG, AKR1B1, GPX1, ZNF280D, SLC35G2, PROX1, PPP3CA, TGFBR1, ARID1B, PLXNA4, SELENOM, DMRT1, SLC35F4, RFC2, CORO1C, ETV6, ARID2, CHST15, ABHD10, ZBED4, DCP1B, MAPKAPK3, HSP90AB1, XRCC4, POP5, CHSY1, DUT, NXNL2, AUTS2, MCM6, TMEM237, KLF5, CNTN6, TUBGCP6, SCN5A, LMNB1, CCND3, PAICS, EPG5, PPA2, BLVRA, ARHGEF10L, FBXO11, SMU1, PRIM1, AMMECR1, PLXNA2, PAK1, VSNL1, CLIP4, TNRC18, TBC1D4, KLHDC4, ASTN2, CREB3L2, ARL8A, NCOA1, FRY, RAB3C, IGSF3, GCSH, AZIN1, PEX2, MINDY4, ARHGAP39, RBMXL3, IRAG2, KAT6B, RICTOR, AUH, PIEZO2, APOA1, MAP2K5, RAB3GAP2, DIABLO, HINT1, RAPGEF4, DYNLRB1, SLC31A1, BABAM1, LMAN1L, CADM2, MAEL, PDXK, PAPPA, TMTC1, CCDC126, NUFIP2, COL1A2, SOD1, ELMOD2, TYMS, ST6GALNAC5, FKBP15, TET1, FOXJ3, MBD5, L3HYPDH, XPO4, TAOK1, ANO3, PTAR1, BRF1, GSDME, YWHAQ, THOP1, MTERF3, MED15, ZZZ3, VAT1L, PLPPR1, CECR2, DCLRE1A, SVEP1, ZNF518B, ABCA1, AKT1, SH3RF3, LBH, DPAGT1, THRAP3, FNBP4, SEC22C, GALNT1, KIAA0753, RPIA, MTPAP, PRPF8, STAM, KCND3, ANP32B, ZNF654, FKBP6, RCC2, ZBTB34, PITPNB, AP3B1, IMMT, MAP3K9, ZFAT, NRG1, CNR1, PGGT1B, RAPGEF5, GART, TNFRSF1A, MALT1, NUP155, ZDHHC21, AXIN1, CELF4, SLC66A2, TK2, PNISR, MKS1, FOXP2, LRRC40, ADGRA1, DYNC1LI2, S1PR1, WWOX, ASZ1, OGT, HYCC2, TMEFF2, GAS7, HMGN4, FOXP1, TOPAZ1, LRRC28, JAZF1, NCAM1, SRRD, PRDX1, BRCA1, SDC1, BCAS2, PRPSAP1, MTHFS, MPHOSPH9, GPR157, FGD3, BCAS3, FAM219A, GABRA1, RIF1, ERC2, ZDHHC17
